Paper: PMC12603263
Gene lists read by software from the paper's tables and supplementary files (Rummagene). Names were converted to human gene symbols, whatever the organism studied; row order is not kept.

Column: 44321_2025_309_MOESM6_ESM.xlsx-Platelets-Gene_name; 44321_2025_309_MOESM7_ESM.xlsx-Neat_Platelets-Gene_name
Genes (30): TUBA4A, ACTBL2, FERMT3, ACTN1, LIMS1, MYL6, TUBA1C, GAPDH, TPM3, VCL, MYL9, ACTB, PKM, ITGB3, TAGLN2, PF4, TLN1, RAP1B, PLEK, CAP1, THBS1, TUBB, GP1BB, ITGA2B, FLNA, PFN1, PPBP, TPM4, MYH9, YWHAZ

Column: 44321_2025_309_MOESM6_ESM.xlsx-Erythrocytes-Gene_name; 44321_2025_309_MOESM7_ESM.xlsx-Neat_Erythrocytes-Gene_name
Genes (30): SELENBP1, PRDX2, CAT, PPIA, ALDOA, RAN, SPTB, TPI1, SLC4A1, GAPDH, ACTB, AK1, TPM4, SOD1, HBA1, ACP1, PRDX6, CA2, PGK1, BPGM, CA1, SPTA1, HBG2, DMTN, HBD, HBB, HBG1, EPB42, TPM3, ANK1

Column: 44321_2025_309_MOESM6_ESM.xlsx-PBMCs-Gene_name; 44321_2025_309_MOESM7_ESM.xlsx-Neat_PBMCs-Gene_name
Genes (29): PRDX3, VDAC3, RPS27A, H2BC3, H4C1, ATP5PO, COX6C, COX4I1, H2BC14, APMAP, ATP5F1A, SSR1, RAP1B, VDAC1, LMNB1, COX7A2, ATP5F1B, LYZ, IDH2, PHB1, HSP90B1, MACROH2A1, MDH2, COXFA4, SLC25A5, H1-3, GNAI2, HSPE1, RAP1A

Column: 44321_2025_309_MOESM7_ESM.xlsx-PCA-N_Platelets-Gene_name
Genes (30): SUMO2, ACTB, SH3BGRL, VASP, SH3BGRL3, PDLIM7, SH3BGRL2, PCBP2, H1-5, LIMS1, H1-4, CSRP1, PF4V1, CAVIN2, PCBP1, NEXN, ACTBL2, MANF, LRRC59, UFM1, TUBA1C, WIPF1, NRGN, PDLIM1, CALU, FYB1, CALD1, THBS1, ZYX, VAPA

Column: 44321_2025_309_MOESM7_ESM.xlsx-PCA-N_Erythrocytes-Gene_name
Genes (30): RIDA, SH3BGRL2, H1-5, CAST, ZNF428, EIF4EBP1, UFM1, DTD1, CDV3, TXN, CNRIP1, DDT, RPS27A, UBQLN1, CFL1, GGCT, LRRC20, YBX3, CARHSP1, MIF, EIF3B, SH3BGRL3, PDAP1, STMN1, ENSA, PGK1, PCNP, GLRX, NEDD8, SNCA

Column: 44321_2025_309_MOESM7_ESM.xlsx-PCA-N_PBMCs-Gene_name
Genes (30): TLN1, SH3BGRL3, TMEM40, SOD1, CDV3, PCBP2, GAPDH, CNPY3, LTBP1, VIM, SH3BGRL2, PCBP1, RBM14, FABP5, PFN1, PSME1, PKM, JPT1, PGK1, HBB, SUB1, C1QBP, PPBP, TOP1, THBS1, LCP1, TUBB, RNASET2, ARHGAP15, MYH9

Column: 44321_2025_309_MOESM7_ESM.xlsx-SAX_Platelets-Gene_name
Genes (30): RAB8A, PKM, ACTN1, FERMT3, ITGA2B, PF4, GP1BB, PFN1, TPM4, TLN1, WDR1, VCL, FLNC, ACTB, PARVB, FLNA, TUBA4A, ITGB3, H4C1, TUBB, MYH9, TUBA1C, MYL6, RAP1B, TUBB1, MYL9, LIMS1, ACTBL2, YWHAZ, RAP1A

Column: 44321_2025_309_MOESM7_ESM.xlsx-SAX_Erythrocytes-Gene_name
Genes (29): ANK1, EIF5, EPB41, NAP1L4, WDR91, PSMC2, HBB, VCP, PSMB1, MAPRE1, EIF2S2, SLC4A1, HBA1, COPS3, CAST, WDR77, SPTA1, NME1, GYPC, EIF3J, PSMB3, TMOD1, PSMB5, GYPA, TPM1, ERMAP, SPTB, PSMC4, PRDX6

Column: 44321_2025_309_MOESM7_ESM.xlsx-SAX_PBMCs-Gene_name
Genes (29): MYH9, SLC25A5, MYL12A, MYL6, LIMS1, RPLP2, TUBB1, ACTBL2, TPM3, RAN, FLNA, YWHAZ, TUBA4A, ACTB, PKM, ITGA2B, VDAC3, RAB8A, TPM4, VIM, SUB1, MYL9, TUBA1C, HMGB1, GP1BB, ITGB3, RAP1B, TUBB, HSP90AB1

Column: 44321_2025_309_MOESM7_ESM.xlsx-Sera_Sil_700_Platelets-Gene_name
Genes (30): TUBB, ACTN1, ITGA2B, ACTB, TPM1, PARVB, FLNA, H4C1, MYL9, LIMS1, RAB8A, MYH9, RAB15, ITGB3, YWHAZ, ZYX, PFN1, TPM4, RAP1B, FERMT3, TUBB1, TUBA1C, TLN1, MYL12A, VCL, TMSB4X, GP1BB, TUBA4A, WDR1, ACTBL2

Column: 44321_2025_309_MOESM7_ESM.xlsx-Sera_Sil_700_Erythrocytes-Gene_name
Genes (30): ALAD, ST13, HBA1, BLVRB, RHAG, STOM, CA1, TPM3, HBB, ANK1, HBD, GAPDH, CAT, EPB42, RAB8A, SLC2A1, HBG2, TPM1, ACTB, SPTA1, ADD2, RAN, PRDX2, MPP1, DMTN, GYPA, CA2, EPB41, SLC4A1, SPTB

Column: 44321_2025_309_MOESM7_ESM.xlsx-Sera_Sil_700_PBMCs-Gene_name
Genes (30): COX6C, RAB15, HBA1, FERMT3, YWHAZ, LCP1, TUBA4A, RPL18, MYH14, HSP90AA1, TPM4, VIM, PRDX3, CALR, ATP5F1B, ATP5F1A, TUBA8, PFN1, APRT, RAP1A, GPX1, P4HB, TUBA1C, EEF1A1, LIMS1, MYL6, BLVRB, MDH2, RPL22, HBB

Column: 44321_2025_309_MOESM7_ESM.xlsx-Non-magnetic_Platelets-Gene_name
Genes (30): ITGB3, RAB15, H4C1, TLN1, RAP1B, SLC25A5, GP1BB, MYL12A, ATP2A3, PFN1, GP1BA, TUBA1C, CANX, H1-4, FLNA, RTN4, FERMT3, HLA-A, F11R, MYL9, STOM, TBXAS1, VDAC3, RAB8A, ACTB, RAB27B, CYB5R3, ITGA2B, MYH9, ARL6IP5

Column: 44321_2025_309_MOESM7_ESM.xlsx-Non-magnetic_Erythrocytes-Gene_name
Genes (30): MPP1, BLVRB, SPTB, SMIM1, HBB, CA1, ANK1, FLOT2, EPB41, EPB42, HBA1, GYPC, ADD1, SPTA1, STOM, BSG, HBG2, RHAG, HBD, AQP1, SLC2A1, FLOT1, PRDX2, RHD, SLC14A1, GAPDH, SLC29A1, SLC4A1, GYPA, ADD2

Column: 44321_2025_309_MOESM7_ESM.xlsx-Non-magnetic_PBMCs-Gene_name
Genes (29): ARF1, RAB27B, GP1BA, RPL6, ARPC4, RPL12, RAB8A, RALY, ANXA1, H1-5, ITGB3, ARF4, RPL22, PPIA, GNAI2, FERMT3, TBXAS1, HLA-A, TMED9, MSN, TUBA4A, MGST2, ITGA2B, RAP1A, FLNA, RAP1B, NACA, H1-4, CYB5R3
